Paper: PMC3739791
Gene lists read by software from the paper's tables and supplementary files (Rummagene). Names were converted to human gene symbols, whatever the organism studied; row order is not kept.

Column: pone.0071455.s005.docx-0-Gene
Caption: and normalized to β2-microglobulin. All primer sequences used for qPCR analyses are included in **Table S1**  (DOCX)  Click here for additional data file
Genes (12): HDAC6, HDAC10, HDAC4, HDAC5, HDAC2, HDAC3, GAPDH, HDAC1, HDAC8, HDAC9, HDAC7, HDAC11
